Paper: PMC8088644
Source: Rummagene, which extracts columns of genes from supplementary tables. Genes are given as human symbols even where the study used another organism, and not in the table's order.

Column: 13148_2021_Article_1086.nxml--Gene
Caption: with significant (Benjamini–Hochberg q < 0.05) DMCs that were decreased post- versus pre-surgery. Table **3**  Differentially methylated cytosines (DMCs; q < 0.05) that were increased post-surgery versus pre-surgeryDNAJC5GSP8OBSCNEMX2OSFAF1LPIN1FMN2KIAA1211C18orf1WDR52DNAJC3ASPMNLRP1LAIR1TRAF6LEO1ADM2NUP205EVI5FBRSL1KDM3BPRRT3ARBARHL2ADAP1C1orf94CALN1KIAA0284
Genes (27): NLRP1 SP8 FBRSL1 TRAF6 LDLRAD4 CALN1 NUP205 C1orf94 AR ADM2 DNAJC5G CFAP44 KDM3B FAF1 PRRT3 LEO1 FMN2 ADAP1 LPIN1 BARHL2 LAIR1 CEP170B DNAJC3 CRACD EVI5 ASPM OBSCN

Column: 13148_2021_1086_MOESM6_ESM.xlsx-Sheet1-Unnamed_2
Caption: in the post-surgery obese versus the lean controls (Benjamini–Hochberg q < 0.05) (Additional file **6**)  Additional file 6. Differentially methylated cytosines (n = 2885) significantly altered in methylation post-surgery obese versus lean (Benjamini Hochberg q < 0.05)
Genes (1374): IKBKG DIP2C GABRD CORO6 NFIX FZD9 VSTM2L SLC30A2 TNFRSF19 ASIC4 KLF11 HTR2C SLC16A8 CHD5 KAZN SPIDR DYM SGTA TNS1 COXFA4L2 TRAF4 PKP3 SEMA3F TTC22 LRFN3 PALLD COL18A1 TSPEAR VENTX SLC37A1 RXFP3 SLC6A8 INTS15 NUDT14 OGDH PRRT4 TTLL8 TRIO PF4 RYR2 FHL2 LARS1 RP1L1 MICAL3 AKAP8L ZXDA ZKSCAN5 PLA2G2C AKAP9 ARHGAP45 KIF13B GMEB1 DPP6 TECTA ITIH3 RFX8 CCDC85C MAFB DDN RGS10 PCOLCE FAM222B EXOSC1 HAAO OSR1 SNX22 NPM1 IL32 IRF5 ARRDC1 KIF1A ENKD1 SSBP4 PAQR4 LEO1 KRTCAP3 ZSWIM4 MGAT1 PTK6 TIMP2 GFI1B PSORS1C1 CFAP100 SEC14L1 PLEKHG1 CRACD CRIP2 AMZ1 BMP1 GALNT14 LIMK2 PIGV SLCO1B3-SLCO1B7 ENOSF1 NEK6 SIM2 NANOGNB BHLHE40 TRPT1 DMD RPS6KC1 GALNT9 CDK16 B3GAT2 WHRN TCF7L1 NACA GPX4 GPC3 FRMD4A BSND KNDC1 PCYT2 MAN1C1 PCDHB3 ADAM19 GHSR QRICH2 MZF1 NODAL HAPLN2 BCAP31 BRD1 ZBTB4 UBA2 RALGDS PCSK1N CRTC1 SLC2A5 PAX3 EN2 NWD1 GDF6 ZNF280C SCN5A TBX15 PTGER1 ZDHHC22 TTC33 USP48 NRP2 TET2 ADCY2 ADRB3 KPNA4 COBL KCNC3 PLXNB3 FAM184A SNRNP70 PPL RASA3 ANKRD17 DBNDD1 DNM2 VPS9D1 PHOX2A TESC PLXNA1 FHL1 PRKAR1B CLCN5 ATAD3A EPAS1 CUEDC1 CBX8 CRTAP TRAPPC9 ADGRG2 RAI1 RHBDF1 GPR26 SLC16A1 PDXK OTUD5 DAGLA SHANK1 TBX4 RASGRF1 GBX1 TFDP1 IGSF22 CD320 FNDC1 HDAC6 SLC1A2 HSPA4L MACF1 BGLAP CROCC LEP EXD3 TBC1D12 SLC43A2 CNDP2 ABCA2 RPTOR CCDC183 CNOT2 SETD1B ACTR3B HS1BP3 LDHD PLEKHH2 THSD1 INPP5D SIRT6 SLC37A4 BCOR NFATC1 VEGFB MAU2 RPS6KA2 EIF2AK1 TASOR2 HSF5 PON3 LSMEM2 GON7 DPF1 TECPR1 PTPRO CHRNB1 TRABD ASIC3 SORCS2 NR2F1 TMEM151A BID HPCAL4 RS1 RBM38 PALM2AKAP2 PIP5K1C COL27A1 GLI2 RNF216 FAM178B RFLNA MEGF11 ACE SPTBN1 AQP1 HTRA3 CRACR2B NHS RPA2 WDFY1 FOXP1 FAH ZNF699 WNT3 TSKU MYH9 SLC8A2 MAMSTR AVP GJD4 ACP2 TNFAIP2 TPTE HTR1D UFSP2 TBCK INMT SH3RF3 FAM217B ECE1 TPCN2 KCNQ1 PUSL1 FGFR3 ATXN1 SLC49A3 LRP5 ARRDC2 COL5A1 BAIAP2L2 PRDM14 TNFRSF18 HOXB1 AGPAT3 PHLDB1 FAAP100 DNAJC4 CMTM8 INS GPSM1 TSNARE1 OGFR LRRC36 WDR24 IFT74 MDK GRIK3 ADAMTS13 LAMA1 SAMD14 FES ADGRB2 CHLSN SH3BP4 LTBP2 ZNF710 GLIS2 BCAR3 GXYLT2 ENPP6 LINGO3 ADAM8 ZBTB47 TBXT RFTN2 RASAL3 UNC5A TSHB TCF3 BAIAP2 GCH1 HCN2 GAS6 C1QTNF3 FGF18 STAU2 CPA6 SLC5A10 BLTP3B OSBPL10 TYK2 IRX2 KIF1B TCAIM D2HGDH DLEC1 NUDT1 CD151 SIPA1L3 NOL10 MUC5B GRIK1 MGAT5B RFX1 PRKAG2 CACNA1C WIPI2 RFK FRMD1 POU2F2 COL24A1 PHRF1 IQSEC1 SHROOM4 STING1 KHDRBS1 KCNK15 C19orf25 RAB29 GABBR2 CAMKMT ARHGEF33 CBX6 ADAT3 PCIF1 GMCL2 UST GAK TMEM143 GATA2 RIN3 PREX1 PCP2 HK1 SELENOM LDLRAD3 PAX8 TMC8 MORN1 SYNE3 SP6 NOL9 RAP1GAP CCDC74B DDX11 RIN2 TNS3 OVOL2 NADK KRT7 ABR FBXO31 ADAMTS7 C2CD4C HOXA3 MAPKBP1 PCDH19 MAFF WNT3A KYAT3 PDGFA CYP1B1 PDLIM2 REPS2 SYNGR3 NHLH2 GLI4 RBM44 ARIH2 CLUL1 OSBPL5 CAMTA1 PTK7 TEAD4 SCGB1C1 AHRR EIF4G3 NKAIN4 ATPAF1 CBFA2T3 OPLAH KSR2 ITGA9 MEX3D PLXNB1 EZR MYCL GATA6 MYRF KCTD19 TRIM11 GPR137B NELFA FOXD3 TAFA5 DCAF17 SAE1 ADM2 RBFOX1 RTN4RL1 SH2B3 PLEKHH3 DNAH14 GPX1 NOMO1 NDUFS1 TRIM17 SLC15A3 MMP23B CHST1 YIPF6 TSC2 SECTM1 IRX1 VTCN1 NTSR2 GAS7 H2BC14 INS-IGF2 OSMR BAIAP2L1 WDR88 KCNMA1 DLL4 RBM19 PDP2 ERBB4 CTIF NR1H3 KLHL29 RPL38 RABEP2 WARS2 PLIN3 EXOG ZIC4 UNC5D PKD1 HGSNAT USP9X REM1 SATB2 CRTC3 INTS6 ASB13 CARS2 CISH P2RY6 NCAPH TBC1D16 MBTPS2 CTSV SOD3 PCDH15 SOX7 ADGRA2 TMEM266 AFAP1 UCN NAA10 CASKIN1 CRX STK3 RIC8B ERC1 C1orf159 WNT7B TSPAN11 SLC35F3 LAMB1 KANK3 TCIRG1 SGSM3 LLGL2 BAHCC1 CYFIP1 SNX18 NCLN WDR5 NAALAD2 NOS2 PTPRD LASP1 NELFB SMC3 ATP2B3 GATA3 FLNA YIPF4 DRC4 UNC13D PELP1 BSN PUS10 RCAN3 KLF16 TCEA2 FCHSD2 ITGB5 TMEM132D SYCP2 PLP2 SETBP1 OCA2 IL17C RUNDC3B SLC44A3 ABCB1 ZNF362 PRMT2 LRP1 NLRP11 CLYBL SEMA3B ATP6V1G1 ADCY9 OSR2 ANKRD11 NRL MTCL1 METTL8 BCL11B KDM6B SHMT2 LAMA4 DMTN SEMA5B BRDT LHX3 SFMBT2 EVPL IQCJ-SCHIP1 SPMAP2 EBF2 PEX14 TBX2 USP13 MEX3B ARC OTP LBX2 N4BP2L1 LTBP1 BCR H2AC14 PNMA1 RERE KCNV2 MTG2 GLI3 RALGAPA2 CACUL1 DLG1 CNBD2 PFKFB3 ABCG1 ADGRB1 SLC26A11 CENPF SHQ1 AP2A2 TP53AIP1 SH3BP1 SPTBN4 SEPTIN9 ZNF276 COL4A1 GPR158 SLC25A13 DENND2B GDI1 PRMT6 SLC8A1 JPH2 BGN MAN2B1 RFX2 ATP8A2 RRBP1 USP10 MAPK8IP3 DDC CHRND AGPAT2 DLGAP3 NR2E1 SLC2A8 CEND1 DAB2IP CIMIP2A ZNF467 CDKL5 ARHGEF4 VAV2 EXOC2 SLC1A7 DGKD CLEC11A GNA12 HSD11B1L ATP5MC3 TSEN54 DMXL1 TAF1 SMS RASSF4 SUN1 KIF26A HMX1 DDX54 ATP7A SLC13A3 CUX2 PTGER3 MAG DPM2 PDE4C MAD2L1BP MYEOV S100A10 RPS6KL1 RPS19BP1 KCNJ4 CPXM2 TP53I13 SLC6A19 SOX9 TNRC18 PRDM2 C6orf15 POLE2 STRADA LRRC4 P3H2 TCF7 ADRB1 PDGFRL ZNF579 DDX19B LRRK1 TPST2 SDC1 RCSD1 FLCN RIT2 ANKRD30BL ASPSCR1 SLC12A7 NSMF EPB41 CACNA1A KCND3 ARTN IRS2 PLEKHN1 MCF2L RTEL1 MYO1C ST3GAL6 RXRA MYBPC2 SLC51A CLEC14A ZSCAN30 MAMLD1 TBX18 LOXL4 CELSR1 MTIF3 MFRP SAT1 CHST15 SAMD4A DBNL TENM4 JHY SLITRK5 G6PD HNRNPL EPSTI1 CIMIP2C UCKL1 TMED5 HCRTR1 CCDC68 ABCC3 MAST4 ISL2 ECHDC3 ETV7 OAF ZBTB45 AGRN TMEM187 ZNF140 ANKLE2 DRD4 SPEF1 VSTM2B MAD1L1 TNPO2 SLCO4A1 YWHAE MVB12B KLHL35 TENM2 TYW1B MUC2 GIPC1 PWWP2B HOXB7 SIRT7 PRDM12 ART5 TMEM9 BCORL1 SPIRE2 GRWD1 RBM6 PCGF3 GRINA PRPH NKD2 PACSIN2 FBXL16 LAMA5 SACK1G GALK1 TPGS1 PPP2R5C SLC6A18 LARP1 GNG7 PLXNA4 EPS8 PEX5 CASZ1 ADGRD1 TCERG1L PCSK2 ZDHHC16 RHBDL3 RNF168 ITGA8 CPN1 KALRN C5orf47 PAK6 OSBPL9 SARDH BARX1 TECPR2 USP42 MXRA8 ZNF768 MTM1 SPDYC SKI SLC2A1 TLE3 MCAM ZNF408 RASSF7 MRPS21 DYNC2I1 PRPF31 SDK1 PRMT7 HCFC1 ARL13B ARPC1B NKPD1 HDAC4 CFAP77 XPO7 POLR2E FAM20C AKT1 CCDC102A UNK MLLT10 PNPLA4 HES5 ARK2C ARHGAP23 SRM PLVAP AFAP1L1 SLC14A2 RABL6 SYT17 UBE3A STAC2 LIPH DRC11 PPP1R18 POC1A COL9A3 TRAP1 GNAT1 PRODH2 PRAM1 SGSM2 SOCS3 FGF12 NEU4 TBX1 PIEZO1 ROPN1L BMP7 NLGN2 ADAMTSL5 UPK3B RGS14 ITPKA HSD17B14 TBC1D14 PHKA1 SLC15A2 NCOR2 CSTPP1 INTS1 AFF3 RCC1 SRC PDE6B GET4 ODAD1 PPP4C FGD1 IGFN1 LRPAP1 TRIM14 ZFP41 NIFK GPC4 ADGRA1 ARHGAP22 CTSB NR4A2 HAPLN4 DPP9 AGAP1 FARP1 BCL9 FAM167A NR5A1 BHLHA15 TMEM88 MAL LDB2 FOXL2 MAP4 TCF12 SPIB TRIM43B PLAAT3 EFNA2 BRD3 NRXN2 HS3ST3B1 SPTBN5 NTHL1 ADAD2 UAP1L1 CCDC27 RMND5B RARRES1 MYT1L NEMF SLC23A2 KCNT1 SDCCAG8 GALNT2 NKX3-2 SSC5D NPTX1 UBR7 TCFL5 ACSL4 LDLRAP1 FADS3 ANO2 GOLM1 FUT4 DNM1 PTPRS DPEP3 PMF1-BGLAP NCF2 TTC28 RNF123 CIC EVX1 GFRA2 CCDC80 OTOF MAP2K2 ST6GAL2 SAMHD1 GPER1 NDUFS8 NACC2 TBCD ELAC2 IL6R FGFR4 HMX3 FLYWCH1 ERICH1 SLC16A5 BTBD2 ZNF497 NHSL2 GRM4 XXYLT1 FAM171A1 DCBLD1 CDH8 CCT8L2 CREB3L1 PRSS54 NECTIN2 TMC6 ITGB4 LSM14A ADAP1 HELZ2 SERF2 RBM12B RAB11FIP4 SND1 EMP3 KCNJ1 PRTG LHB SLC27A5 STOM BUD13 HIP1 ZNF630 UNC79 HIC1 LTBP3 SCYL3 TAF1C LMNTD2 WNK2 RASGEF1A RBM4B SYCE1 SH3PXD2A C16orf86 TBXA2R CDH24 ABRA NEFH VASP MEGF6 EBF3 MCM3AP CES3 KIF2C JARID2 TSHZ1 BPTF ARVCF INSM1 RAD51B SRPK3 SPRED3 RDH12 STXBP2 FAM89A ABHD15 SRRM1 DPPA5 PLXND1 NKAIN1 SH3TC1 BANK1 GPHRB SCAMP1 SPECC1 GASK1A KLHL27 GPR3 DPH7 CDH4 PATJ CADPS DOK3 LTK SLC7A10 PLCH2 PTPRN2 XK GATA5 VAT1L MUC22 KCNAB2 MYO5C SNX8 NNT F7 CYB5D1 FZD8 ELL3 BRSK1 BEND3 DHDDS AIMP1 CSK LYL1 RCC1L SRBD1 CCT5 KCNQ2 MAP4K2 TTBK1 ANO1 MAP3K1 SLC25A22 PAX5 ZNF503 HUS1B ARHGAP6 NKD1 FAM199X MRGPRF NAA60 NEURL1 FANK1 AARS1 NKX6-3 GALNT11 MAPT ELL TOP1MT PITX1 NCAPD2 LMTK3 TMEM232 MZB1 MICALL1 KMT5B HMGCL CD81 CACNA1H RPL36 DNAJC14 RUNX1 ILDR1 DCBLD2 DIRAS1 TRPM2 C1QTNF5 SLC47A2 STRN4 LMO1 STK40 MKLN1 PNPLA7 C1QTNF8 CALN1 EXOC3L4 MYO1E SIX6 GRIN2D PXDC1 PWP2 KLF2 FOXD1 DGKZ PRSS38 AGAP3 ARHGEF10 KLHL26 TRAF2 CCDC9 MAP7D1 ACP5 DOCK1 POLE IRF3 CLCN6 CFAP96 RFX4 FBRSL1 PRX TEDC1 PLK3 ZFPM1 DCAF4L2 TTYH3 COL14A1 GRIK5 NUDC PLXNB2 SNX29 DHH SMAD6 CYB5R2 TFPT VAX2 ACOT4 DUSP6 FNDC11 EPHB4 ELN CAMK1D PSCA MDM4 ADIRF PLXDC1 PHACTR4 SVIL FXN TKTL1 AMOTL2 TMPRSS3 SIX3 YJEFN3 MAP7D2 SPEG NEIL2 TNFRSF8 IQCJ KCNC4 CAMSAP3 CAMK2B ST8SIA3 FBXO6 HSDL2 A1BG ZNF440 LRBA LHX2 MEN1 BCL11A DSCAML1 GPS1 COL23A1 B3GALT4 GBP6 ARHGEF26 INPP5F LRFN2 BBX TDRD6 ENGASE PHYHD1 EEF1B2 INPP5A CDH23 ADAMTSL3 DZIP1 TBC1D23 RAB3A SEMA6C ELAVL4 SMG6 TYSND1 EEF2 PRDM16 SLC25A15 LMF1 ABCA3 PCBP3 EPS8L1 ZYG11B TMCC3 FOXL2NB KCNN1 UBE3C SMARCA1 HNRNPM PC MFAP2 HGFAC REXO4 BMP2 ART1 SCUBE1 CDC14B PTPN1 ST3GAL4 HSF4 DENND1A GTPBP2 SLC2A11 IGF1R PIANP TESK2 DNMBP CCDC137 DIP2B RMDN2 NDUFA13 DNAJB13 MLXIP CTNNBIP1 PARVG ARHGAP1 CSMD1 PSMD4 RFNG KDM4B CAPN15 MNX1 PAX7 RAB3IP BCL2L12 SLC39A14 DDX19A BNC1 LPGAT1 ZMYND8 ZMIZ1 PARD3 CRIP1 HIF3A SIPA1L2 RNF126 ACAP3 SYNPO EN1 MUC1 ADGRG1 AMPD2 MSANTD1 SLC2A9 ADAMTS19 TRAPPC6A DOP1A CLCN2 ADAMTS2 HYKK ELOA PLIN4 PITPNM2 MYO1B CMIP SCAF1 PDLIM4 CLIC4 NOL3 CIITA TEX28 CORO7 FRMPD4 ATPSCKMT ABLIM2 OTX2 HPCAL1 QSOX2 RTL5 SHANK2 SENP5 MMD2 GGN CLCA4 CD248 SCAMP4 SYN3 MBD3 PHF20 ENO1 RNF138 CREB3L3 SBNO1 CTBP2 ZNF317 RBP3 EGFL7 LTF NTSR1 TCF15 MCF2L2 ADARB2 ACKR3 ARFGAP1 TONSL TIMM44 SLC39A4 C1QL4 GATD3 MST1R ST6GALNAC3 GRIN2C SIGIRR NOTCH1 GOLGA8B CDHR4 KDM2B ZNF521 KMT5A FBF1 PLEKHA4 TBC1D22A CERS4 SPON2 MIIP LTBP4 PIK3C2G UPP1 MYBPC1 ZNF526 DNAI3 NAV2 CCND3 INF2 SBNO2 MTHFR INKA1 HSPA12B MAP6 ACACB TELO2 CLSTN1 PDXP SHANK3 SLC9A3 ZNF469 WDR25 LRRC4B CACNA2D4 FCSK STK25 ZNF429 KCNIP1 MACROD1 SMYD3 KCNH2 DUSP22 PDCD6

Column: 13148_2021_1086_MOESM3_ESM.xlsx-Sheet1-Unnamed_2
Caption: in the pre-surgery obese versus the lean controls (Benjamini–Hochberg q < 0.05) (Additional file **3**)  Additional file 3. Differentially methylated cytosines (n = 2978) significantly altered in methylation pre-surgery obese versus lean (Benjamini Hochberg q < 0.05)
Genes (1395): LRP5 LTBP1 ARHGEF6 USP5 SETD1B ADAMTSL5 TYK2 ADGRG1 IMMP2L KIFC3 M1AP OGFOD3 TIMM44 PTPRD ADGRL1 H4C7 ZFYVE28 EPS8L2 AKAP9 IFT52 EMC10 CDH4 RHBDL1 ASAP3 PROSER2 BARX1 INSYN2A SHANK3 DNASE1L2 DOCK1 ARC SCYL2 MYO1C COL27A1 SCFD2 ACAP3 HPGDS PCDHAC1 SYT17 SLC25A3 CSNK1G1 PPP1CA LRP8 UNC13B TADA2B CEP20 SNRK PRKAG3 PCDHA1 COMTD1 MIER2 EMX2 IQCN AKR7L CA4 ARIH2 TG ADARB2 TMEM143 CUX2 FGF11 TRPM2 ZNF595 BCAT2 ATG4C ZC3H4 MAD1L1 B3GAT2 SHROOM2 RPTOR ULK1 INKA1 POMGNT1 LIMS2 KCNT2 SNORC VPS13D ICOSLG C1orf159 DIAPH1 MED12 TBCE SH3BGRL3 BCAR3 FLNA GPR87 ANP32B HSPB9 GP1BB CADPS2 NRN1 SOX11 ZC3H3 AXIN1 OTUD5 SPEF1 ANK1 RAPGEF1 GPR26 LDB3 TMOD1 TTLL12 DIPK1B TEDC1 ELMO1 VTCN1 MYO7A ACAP2 NFE2L3 NTN1 CREB3L1 PKP3 MGAT1 ACOT7 DPP8 C2CD4C CTSZ KAZN APOL1 DPP9 PCIF1 ZCCHC14 ABHD8 CXCL12 VPS28 CCNL2 YY2 TMEM135 ANKRD13B IGF1R PIM2 ITGB3 PUSL1 NTSR2 ZNF680 CSMD1 PLP2 NNAT SP9 ZFHX4 UNKL USP13 MMP17 GATA2 PRR35 PCDHA7 SOX9 ZNF497 TPST2 EGFLAM EXD3 MYBPC2 BLCAP DOT1L CCDC22 RCOR2 FTCD NME9 TLX3 STX11 SLIT2 PTGER3 RBMXL2 DLEC1 SORL1 SETBP1 CATSPERE PAX6 JCAD GATA4 RFX2 PCDHGA7 CFD MTA1 TRAPPC12 PATJ PPP1R36 KDM5A WASL UPK1A CPZ PCDHA11 NUDC MTURN PAK6 PFKP CSK PCP4L1 SDK2 INAFM1 OTOF MRPL37 DLGAP2 CHRND HOXD4 CLSTN1 RGS14 PAX3 HCFC1 TTLL8 LRFN3 PIP5K1C TUG1 SMOC2 KCNIP3 SREBF2 HS1BP3 APC2 DLX1 EBF2 EGLN2 LMAN2 ITGB2 LRRC37A3 CACNA1H SLC25A15 TRIM42 ERICH1 MCF2L2 NFIC PRIMPOL GPRASP2 MELK ADAMTSL2 ZNF768 MATK ELF4 TANGO2 ZC3H6 PERP COL4A1 PLXNA1 LYPD1 TNNI1 KLF11 PCDHA5 CCND3 ZNF678 RRBP1 TBX15 CALML3 TOP1MT EVI5 MAFK CIROZ TCF21 TASP1 GPI HAPLN2 RAB3A PLOD2 KCNQ4 PTK6 PREX1 WDR81 THAP3 CHD5 COLGALT1 KCNK15 PLIN1 PEX14 CRHR2 WDR25 CFAP100 PTPRN2 KCNH7 NACC2 TAGLN NEURL1B SPPL2B FBXO46 CDHR5 MVP ZNF718 KDM2B KCNAB2 YARS1 SERPINE2 CDC42 IGSF22 PRKCA CAPN10 KANK3 KCNA10 CNTNAP5 UBE2J2 KLHL29 ELFN2 KLHDC4 PCDHA4 MSANTD1 ROPN1L RBMS1 PUM1 KCNF1 GSR PDE4DIP ATP8B2 MAFG TMEM200B SRD5A1 CASC3 LEMD3 MOGAT2 DUSP22 ACO2 ZMIZ1 CEP70 PIGV ACADS HOXA13 TCF3 CMTM8 CUL1 RPS24 GPR62 KYAT3 RAB11FIP3 SLCO1B1 ARHGAP4 GAL3ST2 EGFL7 MYH7B MTFMT PFKFB4 GRID1 DMD NOL10 MEIS3 ZFPM1 TNS1 STK10 TRPT1 BEGAIN BICD1 FAM47A SPATC1 IMPDH1 NAALADL2 TSHB PCDHGA5 VSIR SLC24A4 PRLH FUT2 PCLO DNAI3 DLG4 SLC52A2 SLC8A3 HELZ2 GATA5 SLC26A9 FEZF1 AP3B2 LDLRAP1 ABLIM2 P2RY2 KIF6 COMMD1 KCNMA1 RNF113A FOXD2 TENM4 SLC38A12 ACOXL RAI1 PDZD4 TAF1 SERF2 KIAA1217 MCCC1 C1QTNF4 MYH9 FRMPD4 C14orf180 PASD1 COLEC11 IGSF9 PKNOX2 KCNQ2 CNTN6 RALGAPA2 OSBPL5 ITGA9 IPO5 KDM6A CROCC ADGRA2 ATP6V1B1 VSX2 SH3BP4 RPS6KC1 RRM2 DYNLRB1 KCNIP4 ANTXR2 ANXA11 ZNF490 AHRR RNF149 PCDHAC2 SPSB3 MUC2 MRPL34 PSMD13 SLC12A7 TP73 TBX4 ZNF541 ITSN1 PITPNM2 SAMM50 PRPH FOXP1 MAFA NIPBL LAT2 RNF103-CHMP3 HCRTR1 GPRIN2 CCDC33 SMG6 KCTD2 LSM14B COL18A1 MBP KHNYN FOXD3 GPRASP1 BCL2L1 PRKCB GRB10 ARHGAP32 TRIM36 MYOM3 MAP2K2 UBE2QL1 FLYWCH1 KAT2A ARHGEF18 SATB2 NAV2 ADAM12 SLC9A3 CABIN1 LMNTD2 CASZ1 CCDC9 IGDCC4 ZNF837 WDR97 PHRF1 ARAP3 NUBP2 PITX1 NR4A2 BMP7 LRBA DCAKD NHS ZNF771 CSNK1D ATCAY IFT140 PLXND1 ENG HIVEP3 ABCG1 GPATCH1 TRAF4 MGMT NOL3 AVP CRTC1 DHX58 LRRFIP1 KCNN1 ST3GAL2 CARMIL1 TBC1D23 CNPY1 CASKIN1 NIPSNAP2 DCHS1 RBM42 TCIRG1 FBXO42 RNASE10 ABCA2 CALML6 TAGAP NFATC1 ING2 CD99L2 PRKAG2 WFIKKN1 EPN2 DPH6 IQCJ-SCHIP1 NPAS1 HDHD5 CTNNBIP1 GAA RECQL4 KSR2 IL24 KIF1B RERE POLR3H ZHX2 DAPK3 PLA2G2F GTF2F1 CCDC40 SLC7A9 PLEKHN1 PHACTR4 MEX3B SUFU PRAG1 RIMS3 GATD3 ZSWIM5 PTCHD1 CCDC85A PDE9A ADGRB1 EBF3 OTX2 OSBPL2 EGR3 MCAM NUBP1 ZNF462 PER3 FAH CALCB THRAP3 PCDHGA2 STAB1 SCARB1 ENTREP2 CATSPERZ H2BC9 THBD BCAS4 SLC67A1 PACSIN2 C1QL2 ARHGAP22 SAMD11 GRTP1 ZNF695 SDCCAG8 HS3ST4 SH3BP5L MYCL DHRS3 OSBP2 TSPAN9 THSD1 PRX RAB2A ATP2B2 ST6GALNAC2 INTS1 NOMO1 TBX2 EXOC7 PAPLN TBC1D31 PLEKHG5 ARHGEF10L SNX8 OSBPL10 SLC35F3 PWWP2B ATXN2L QRICH2 PTBP1 SPINT2 UPP1 LMAN2L NXN ZDHHC11 MYBL2 SOX30 ADGRA1 MGAT5 RAB8A WDR12 KANK2 DHX38 DEUP1 BCL2L11 OTP RMDN2 TAS1R1 GAS6 ENO1 PNPLA7 COL6A5 GNAS CTIF GALNTL6 SNTG2 ATP7A SMARCA1 KNDC1 FLT4 HMX1 OSR2 VSX1 ASPSCR1 PCDH19 CD19 SUSD2 COL5A1 ZNF185 FOXRED2 INPP5A RAP1A PTPRJ PIP4K2A GAS1 PEX5 SPNS3 MKLN1 AGAP1 CAPN12 MAGEB10 TXNDC15 GALNT9 GBP6 HDAC4 CAPN15 IL6R PAX2 KIF1A PGAP6 RASSF7 IRGQ QTGAL VWA1 HEXD PTPRCAP GDNF POMK PWP2 MAL POLR2E TMEM255B NCOR2 TPCN2 TMEM9 ADCY2 SLC16A5 UVRAG TEAD4 TMEM187 EVL CELSR1 PCGF3 RHBDF1 FOXF2 ZNF430 FBXW10 S100A11 INO80E TAF4 ARRDC1 ENTPD2 PLEKHM2 PCDHGB2 TBX5 DDX23 EPHX3 CHDH TPPP NEIL1 GAPVD1 DOK3 SIM2 CRACR2B IFFO2 SNX29 TONSL TBC1D9B POLR3A BCL2 MAPT MACROD1 ZCCHC7 RABGAP1L HDAC3 SLC16A9 AGO4 UPF1 CLASP1 ZFR2 NSMF TIMP2 SH3TC1 INTS15 PCDHA8 RHOT2 IL17C CABP1 USP43 TRIP13 VAX2 CSNK1G2 PCDHGA3 NOC2L VPS54 GLI3 KIAA0232 CLEC14A AP1M1 HNRNPM BHLHE23 LHX3 SUGCT HAAO MTBP MEGF6 EIF4G3 SH3RF3 PIAS3 HIC1 UBR7 WEE1 ZNF576 CBLN3 BAIAP2 PCDHA3 NSD2 PFN3 PPM1H FCN2 MAGI2 GPR25 FLG GHR POU2F2 TLX2 EXOC3L2 CD81 WBP1L CYP2W1 ATP4B NIBAN3 ARHGAP39 RAI14 HSD11B1L ALX3 PTBP2 MXD3 DCAF12L1 MLXIP CFAP44 PCDHA12 ENOX2 TAFA5 DPH7 TACC2 GNB1L JADE2 GON7 DZIP1 ADRA1A EDA PRR12 ATP5F1D CEP170B PLAGL1 BOK MLC1 SMC4 NBEA PCDHGB3 DGKE KCTD17 KCNH2 STK11 PLEC CHLSN CCDC74B PTOV1 OSGIN1 GARRE1 PEPD SCYL1 LRRC14 MAP7D1 WNT7B TPI1 TBC1D22A CRX SLC7A5 NKX2-5 TULP4 CDHR4 ELAVL3 TCF7L2 CBX4 GMEB1 HSPA12B SMIM24 N4BP2L1 TRMT1 MYT1L KCNH8 SLC22A17 PPP2R5C SLC1A7 PDE4C ANKRD11 ACADM PLXNC1 RFTN2 LTBP2 MAN2B1 DOHH CD151 KCNK13 KLHL6 ARL13B MSRA VEGFB CNTD1 TPD52L1 NNT WARS2 LAMA5 RAP1GAP VAV2 CBARP MVB12B CASK NIBAN2 TBX1 KCNQ1 CCDC120 WNK2 CACNA1F PXDN AMZ1 DERA CCSER1 UHRF1 CAPN3 LRRC42 BCAR1 FBXW9 CACNA1G DPP6 POU6F2 ABL2 EYS TNRC18 NMRAL1 VIPR2 PCDHGA9 GALNT2 SCG5 GRAMD4 MOB2 NUDT10 SEMA3F MBTPS2 NKAIN1 CXCL13 NLRC5 SBNO2 DNAH10 TMEM266 FANCB NTHL1 RAB24 CAMSAP3 PDCD6 ADCY5 TCF15 MYPOP TFAP2C HERC2 RGL3 RAB11FIP4 MAB21L1 MTDH PCDHA2 ADORA2A SELENON JPH3 ARHGEF10 TRIO PDGFB DNAJB13 ABAT PCDHGA1 CLEC17A SPON2 KIRREL3 SELENOM PRPSAP1 MTG2 PDGFA CLCN5 TESK2 NEURL1 C1QTNF8 IRS2 INSM1 CFAP77 ECE1 PLXNB3 NMNAT2 PCDHGB5 ZBTB47 NVL LEP JAKMIP3 GRIN2C HAGH RASGEF1C RTKN PLCG2 PTH2R SEMA5B PAX8 GNG7 TERT LAMA1 FMNL1 TMPRSS9 SMTN GRIN3B SLC66A2 APTX CORO1B ADCY10 TBC1D10C TTLL1 ACKR1 ELFN1 B4GALNT2 WIPI2 QSOX2 PCDHA10 TBC1D12 SLC39A4 ALOX5 EEF1G TLE6 EVPL UNC5D ADGRB2 NUBPL SRPK3 PAQR4 MINK1 PRLR USP45 TUBGCP6 DHRS4 KCNK4 SLC25A48 PTPRS PCDHA13 RPS6KL1 ESCO1 STAC3 PLEKHH2 PLAA MAPK11 LRP1 KIF26A MAST3 PTGR3 RBSN CMIP PAM16 NELL2 DOK4 PDE11A MYO18A SYNDIG1 UQCRH GARIN5A CDT1 KIF24 PRSS38 MST1R COL9A3 DYNC2I1 FASN TMCC1 TRAF7 SEMA6B PPARA ARHGAP35 PRDM8 ELAC2 TRAF2 FRMD4A PHLDB1 BGN RPL3 SEC24D CELSR3 ASB18 CASP9 EIF4B UFSP2 MELTF SIPA1 RYR1 ENKD1 MPO ARRB1 RBFOX1 CCT8L2 SLC17A9 RBP7 MRPL54 ALKBH5 TUT1 PC ADAMTS2 SCNN1D BANP AGPAT3 SLC6A19 RPL13A OGDHL ZNF626 MORC2 NPR1 LINGO3 GPRC5C TOR4A SCHIP1 GBX1 MCM3AP POLE2 STOM SIPA1L2 REXO1 DLGAP1 DYNC1H1 MB21D2 FOXJ1 NHERF1 FKBP5 ZBTB33 VAT1L AKAP10 STK25 CLIC4 CDH23 TCERG1L PLCH2 CTDSPL2 ASPG WDPCP DLGAP4 SLC20A1 FRMPD1 GPATCH3 IL4I1 PRDM15 NDUFV2 DIP2C BRD3 SULF2 DHDDS FGFR3 COL6A2 PLA2G2C DENND5B CNKSR2 SIK1 BAHCC1 LANCL3 ZFYVE9 ATP2B3 PCDHGA6 CCDC177 LSS SPATA32 SLC23A2 GALNS CES1 SPRED3 SLC9A9 PTPRO ZNF701 ELAVL4 CCDC124 RGS6 HAND1 TCF25 KCNC4 NCLN ZNF710 LARGE1 ADAM22 CACUL1 NKX3-2 SPECC1 PLEKHG3 PCDHGA8 PRDM16 HS6ST2 MXRA5 SLCO4A1 GNA11 B4GALNT1 HIC2 B4GALNT4 C3orf38 PCDHGB4 EPAS1 HOXC11 TNPO2 DAB1 GPR137B RBFOX3 OBSCN CCDC88B SPDYC CGGBP1 PLA2G10 TMEM167B LOXL4 SYNGR3 LARP6 ZNF517 PRRX1 GJA8 PCDHA6 CCDC9B HPCAL1 FBRSL1 PLEKHO2 SOX7 AADAT SDHAF3 SOX5 GPRC5B BCL11B FGF18 ENPP2 CATSPER2 TLE3 LIMK2 UQCC4 TPST1 PCDHA9 PARD3 ZNF93 MYCBPAP RANBP3 ANKRD45 ZNF512B LHPP PRAC2 GALK1 KDM4B SYBU CBLN4 MED12L RXRA ZNF236 TSC2 LIX1L ZNF579 FAM20A GSDME SLC4A10 SGMS1 SLC6A3 SOCS3 PTGDS ELL PLXNB2 KCNT1 GABRE UTRN DRD4 CYP1A1 ATXN1 ZIC4 NRG3 KLHL26 FAM184A OGDH ZNF362 OVOL1 SLC12A8 ARHGEF4 FGF20 VPS9D1 AHDC1 CCDC80 PPP2R2C SYTL1 HSPG2 PCDHGB1 TRIL FTSJ1 CACNA2D3 MYO1B KLHDC7A SKI GAREM2 TIGD3 KHDRBS1 MYO10 CPNE5 ZDHHC22 NDNF WNK4 IGSF9B ACTR10 NODAL NOS2 AP2A2 AKR7A3 MCF2L GTF3C5 LRFN1 HSPA12A HPS5 H2BW1 MDM4 RNF123 SPATC1L ACP4 ANKRD30BL KIF13B INMT TSPAN1 NEFH SORCS2 NFKBIB DMTN PHF2 NR0B2 ANKRD27 MMEL1 RFX1 DLGAP3 FNDC11 PLPPR3 CFAP91 OSM ATP2B4 NADK ARHGAP27 ULK4 NHLRC4 NDUFA1 AQP2 KLF13 PCNX3 ZBTB20 PCOLCE KCNG3 SSTR5 HIBCH ADAP1 SLC6A8 CATSPERQ PRMT2 SPIDR CACTIN POLR3GL STK40 GABRA5 TRABD SLC45A4 MUC1 KLHL17 SYNM ATG2A CPNE7 XRCC3 DCUN1D4 RARB INPP5K SMAD7 PFKFB3 PPP1R12B MUC22 ATF3 SIPA1L3 ACSS2 C1QTNF12 SRMS KRT40 WNT9A RUNX3 GRIK1 RPL36 GIPC3 WNT3 BCOR TRAPPC9 CBFA2T3 HOXC12 AP3D1 TFCP2L1 CAMK2N1 LIPH C21orf58 WHRN FAAP20 CRIP2 SPRN HCN2 HPCAL4 MOSPD2 EN1 CFAP96 SYT2 LURAP1 PCNT CYP11B1 PCBP3 ZNF653 MLLT1 SLC51A NHLH2 ZFP36L2 LGALS9 FAM50A TAL1 SLX9 PARVB HTR1D CRIP1 PKN3 SIL1 C16orf86 RPS6KA2 SAMD14 ATP6V1G1 DIRAS1 FAAP100 LDLRAD4 ZNF609 COL13A1 PRKAR1B MAP3K10 DDX6 TTC28 DLL1 FCSK CACNA1I CFAP184 PCDHGA4 SLA BTBD2 TSPEAR SLC25A31 ARHGEF26 DNAJC4 SLC6A1 XAB2 CHD6 POU4F1 TMCC2 PHACTR3 MEGF11 IFNLR1 TRIM65 SORBS2 UROC1 GNB5 STXBP3 MMP15 MORN1 HRK CFAP410 LMX1B MYO1D MBOAT1 PBX3 RAB37 PLEKHA2 ZIC1 SLC37A4
